Gene lists read by software from the paper's tables and supplementary files (Rummagene). Names were converted to human gene symbols, whatever the organism studied; row order is not kept.

Genes (5): C2, C3, C4A, C5, TPO
Column: ANIE-64-e202425598.nxml-Table_3-PIs; ANIE-64-e202425598.nxml-Table_4-Cs

Paper: PMC12036817
